Paper: PMC7149927
Gene lists read by software from the paper's tables and supplementary files (Rummagene). Names were converted to human gene symbols, whatever the organism studied; row order is not kept.

Column: 13567_2020_Article_777.nxml--Gene_name
Caption: Schmittgen method [33]. The list of primers used in qRT-PCR is shown in Table **1**  Primers used in qRT-PCRTLR2NF-κBCaspase-1NLRP3IL-10IL-18PFKPKSDHBLDHBLDHAHK1HK2ACO2MYD88Beclin-1mTORTNF-αIL-6IL-1βULK-1ATG5Dyneinβ-actin
Genes (14): IL18, HK2, ACO2, SDHB, IL6, ATG5, MYD88, IL10, A4GALT, HK1, LDHB, NLRP3, LDHA, TLR2
